Source: Rummagene, which extracts columns of genes from supplementary tables. Genes are given as human symbols even where the study used another organism, and not in the table's order.

Genes (14): TOR1AIP1 NUP50 LPIN1 NUP133 TPR SPAST NUP54 OSBPL8 SYNE2 NUP35 NUP153 NUP58 RANBP2 ZMPSTE24
Column: 41556_2022_1042_MOESM28_ESM.xlsx-Extended_Data_Fig_5e-LAP1_supports_nuclear_adaptability_during_constrained_melanoma_cell_migration_and_invasion

Paper: PMC9859759
